Gene lists read by software from the paper's tables and supplementary files (Rummagene). Names were converted to human gene symbols, whatever the organism studied; row order is not kept.

Genes (16): ACSL4 ALDH1A1 AP2A2 POR HSD11B1 TAP2 TMBIM1 RRAGC TNS3 NUCKS1 EIF2B2 VPS35L CD81 PTPRE CHID1 ATP6AP1
Column: EJH-114-173-s012.docx-0-List_of_62_proteins_only_found_differentially_expressed_in_the_group_with_skeletal_involvement

Genes (15): PDIA3 COMT KIF13B VDAC3 ARRB2 CYFIP1 SERPINB1 XPNPEP1 PPA1 ACO1 CNPY3 ATG3 ATP6V1G1 TMED4 SERPINB8
Column: EJH-114-173-s012.docx-0-List_of_62_proteins_only_found_differentially_expressed_in_the_group_with_skeletal_involvement_1

Genes (16): PPIH RPS14 SEH1L PRPS2 RPL31 UBE2Z HGH1 ACP1 PIK3R1 NSFL1C CIRBP PRKD2 EIF4A2 STING1 NDUFB4 EML4
Column: EJH-114-173-s012.docx-0-List_of_62_proteins_only_found_differentially_expressed_in_the_group_with_skeletal_involvement_2

Genes (14): TIMM13 SBF1 RAB8A UCHL5 PRKCB UBA6 GCN1 PITHD1 AGAP2 RIGI POLR1C PGM1 EIF2B4 GAR1
Column: EJH-114-173-s012.docx-0-List_of_62_proteins_only_found_differentially_expressed_in_the_group_with_skeletal_involvement_3

Genes (5): ITGAX CALR CD81 ICAM3 ACE
Column: EJH-114-173-s002.xlsx-Table_S1-Table_S1_Immunohistochemistry_staining_protocols; EJH-114-173-s007.xlsx-Table_S13-Supplementary_Table_S_13_Biomarker_correlatoion_to_each_other_and_clinicopathologival_data

Genes (2221): RPL12 POLR2A MOGS AIF1 SRP9 PRKDC GDI1 SET EIF4G1 ANKHD1 CYB5R1 AP3M1 HNRNPH1 TARDBP SNX9 SRSF9 FKBP15 UMPS CDS2 ITGAX ARL8B GLO1 RABGAP1L MTPN ELMO2 ACSL4 PUF60 CS RAD21 USP5 ARF4 LYSMD2 UBE2L6 PSMB3 SEPTIN8 HSP90AB1 NDUFS7 DPT NDUFB4 DCXR TXNL1 WDR77 ACADVL ARPC2 TBCA TSG101 CTSS BUD31 YWHAZ STK4 DDX46 PSMA4 HIBCH PFAS MBOAT7 TTR PANK4 SOD1 RIC8A FLII MRPL4 EIF5B ITGB2 DDX6 PRDX4 PGRMC2 RPS5 GLUL CNPY2 DFFA LAMP2 CCDC47 UQCRB GCLC NUB1 CSRP1 CELF2 ACP1 SRSF3 GNG2 EVL PDIA3 NNMT DUSP3 LTF COPS4 PAFAH1B2 CORO1A ACP2 APOA1 STX4 CDC5L ANKRD44 PFDN5 PRKAR1A SCAMP3 PRPS1 MYH9 STAT2 BORCS6 ERO1A NAA10 ALOX15B STAB1 TSNAX CRYZ FRYL FLNB GCA COA6 GOT1 SNX5 DNPEP HNRNPA2B1 PLEK SASH3 EZR LGALS9 LSM3 BST1 GAK RPL18A RASAL3 THOP1 PREB CP CORO1B HNRNPM EIF3F CRK PPCS PFDN2 CSTF2 ERAP1 CAPN2 MAP2K3 AP1S1 CTSC UBE2I HLA-DMB NUP43 SCYL1 POLR2B BTF3L4 AK3 DBN1 FAHD1 GUSB SYNJ2BP FERMT3 GC HBB CACYBP RABGGTA ECI1 ANXA7 BOLA2 SAR1A PPP3CB GANAB CXorf38 CARS1 CDC42SE2 EIF3G PSMC5 IFI35 HNRNPUL1 PLCB2 SLC25A13 ARHGEF18 AKAP13 SLC25A24 AGAP2 PARP10 DRG1 EIF4G2 TKT H1-5 LUM PTPN1 ZAP70 SEC23IP RPL27 CLINT1 COMT HBA1 CRYL1 CD82 CCDC88B IVD NONO VAMP2 NAPRT RAVER1 PRCP ATP6V1G1 UBE2J1 SNX6 STK39 GRPEL1 NDUFS3 APOBR HK3 PPP2R1A RPS9 RPL24 APEH ACTR1A ILF2 NAP1L1 CCAR1 GNAQ COX4I1 KARS1 ARHGDIA DDX5 NR2C2AP VARS1 TEP1 OXCT1 MYLK DCK DCTN1 TBC1D9B ARHGDIB RELA SUCLG2 BRK1 SGPL1 RGS19 AP2A1 ZC3HAV1 ACTG1 PDXK CBR3 NUCB1 FTH1 APOA4 STAT1 ITGAM KTN1 CREB1 SDHB FGB ELAVL1 CCDC124 COPG1 TUBG1 S100A4 PSME3 CD81 PLGRKT NCKAP1L UBXN1 GRB2 RIGI NFATC2 GPD2 ARHGAP18 YBX3 MTCH2 CTSZ PPP1R18 NACA PIK3AP1 ARL3 CD14 PCMT1 ACAT2 SNRNP40 PSMD3 ALDH9A1 PDHA1 ACO2 DDX39B RBP1 MTOR CYP1B1 KIF2A P4HA1 RPS11 RBMX NDUFB3 HADH STX8 RPL14 SNAP23 SERPINH1 HP1BP3 TOMM70 ALDH3A2 VPS11 PAK2 MANF COASY ARPC1A CUTA CCAR2 TBC1D5 TALDO1 TRMT112 ERLIN2 IPO5 LSP1 PALM2AKAP2 IQGAP2 PAFAH1B3 CFH CCT4 RPA1 HNRNPH2 CIAO2A AMBP EEF1G PAIP1 PSMC4 ABHD14B PRG2 MAP2K1 NUTF2 MPO ANP32A PGAM1 SRSF7 LIME1 SKP1 MYG1 RGS10 RNASEH2A FGG COPS2 ACSL1 PARK7 LAS1L GRAP2 XRN2 CHERP ATP5ME AKR7A2 ARPC5L PRPSAP1 SLC1A5 RPL7 CD8A GNPDA1 ADRM1 ERP44 DNAJC13 FSCN1 MPDU1 MBD2 TOMM40 SLC25A12 SNX1 GLRX5 SLC25A11 SRP68 PPP1CC MYADM CPPED1 TFG PAXX OPTN NBEAL2 MCM3 RPS25 FBP1 RCC2 CHMP2A NADSYN1 MAP4 LRPPRC PPP6R2 GOT2 MAPK14 RDX BTF3 RAB9A IL4I1 COMMD9 SELENBP1 DCPS HM13 ECHS1 ACTB RPL18 NEK9 NHERF1 CZIB AP1G1 SEPHS1 GSS EIF2S1 STX11 FMR1 SERPINB8 OSGEP WIPF1 PPIA HNRNPD LPXN VPS18 RPA2 LRCH4 SH3BGRL INPP4A PSMC2 DDOST SAMM50 ZYX APBB1IP CYC1 MCM7 PI4K2A SH3BGRL3 PLBD1 RPL21 COPS5 TTC1 SUCLG1 IARS1 RPL30 AIFM1 PSMD14 SDHA PSMD5 IL18 STXBP2 SIPA1 PSMD2 ADD3 SEPTIN9 TRIM28 EIF4A2 SGSH CTSB PLEKHF1 BAG6 MGST3 OXSR1 LAP3 PACSIN2 UBE3A ORM1 AMDHD2 LONP1 RPL36 RALA SP100 SUCLA2 PSMD10 ADH5 PSMC6 ATG4B TSN ARHGAP9 BSG ARSA FNTA ASPSCR1 ACTL6A APOC3 HCLS1 DCTPP1 ANP32E PYCARD AHSG CSNK1A1 LRRC47 SH3GLB1 BLVRA PRPF8 SPTAN1 H1-10 NCF2 YKT6 MDH2 NIT2 EEF1B2 EIF3K HP COPB1 HECTD3 MYO9B FDPS SURF4 OSTF1 MT-CYB DDX39A ACO1 IKBKB CHMP4A COPZ1 RBM3 SPTBN1 AGPS ARIH1 CAND1 EEFSEC AP2A2 ATP5F1B FAM107B ATOX1 COPS3 VAMP7 EML3 DPM1 NADK OPA1 UBE2G1 SRRT SRSF11 GNAS PEA15 TPM2 UPF1 DHX9 ARAF SUMF2 TAPBP SYCP1 GFUS RPRD1B LNPEP DAZAP1 UBE2V2 TPP1 EMC2 PSMA6 CD7 LDHB SRRM2 MTDH TNFAIP2 SEPTIN1 PRMT1 FGA VPS29 MCM2 CD72 CALD1 TYMP DRG2 TSC22D4 CSDE1 DIAPH1 KHDRBS1 RTN1 XPO7 SNRPA1 OCIAD1 PPP2R5A TBCB RCN3 MYH14 EPS15L1 TBXAS1 SLFN5 HDHD5 RABL6 VPS4B DLAT SEC23B F8A1 FKBP2 FAH DOK2 SUMF1 PTPN11 PEBP1 HSPB1 IFI16 M6PR OVCA2 CTSA NIT1 LUC7L2 AP1B1 GIMAP1 ACAP2 COPB2 ITIH2 SEC11C CAMK2D RPS28 TNC TPM4 LYN TRAF3IP3 TPP2 WDR11 SCARB2 PPP1R21 PSME2 BAX LEMD2 IDE NDUFA13 NDUFV2 ACAT1 NUCKS1 RPL6 LAMTOR3 USP14 RPS24 AKAP12 LYPLA1 CA2 PPIL1 ICAM3 ICAM1 ALOX15 MVD PITPNA COX5A GTF2F1 PABPC4 CAPNS1 ECPAS CPT2 AKR1B1 ARHGEF1 LMAN1 LDHA ALDOC PIK3R1 TUBA4A GSN SPCS2 MYL6 LRP1 ALDH2 NDUFS5 RPS7 MRPL49 KYNU DDRGK1 TSLIG3A PTPRC TXNRD1 ARL6IP5 EIF3L NT5DC1 RPS6 ARCN1 TBK1 THUMPD1 KLC1 GTF2A1 RAD50 RPA3 INPP1 THEMIS2 RETREG3 CRIP2 SRSF1 MLEC GCDH EMC3 SLC25A3 DR1 HSPB6 HLA-E TMED9 PDCD4 RNASE2 PDLIM5 CD163 COL6A1 CASP1 BDH2 CCT5 TFRC RBM17 NPR1 CLNS1A MAP2K2 PPP6C WDR37 TNPO3 HMGB1 AIP PIK3CD ABCE1 EXOSC3 SUB1 DARS2 ADPGK CHORDC1 ASMTL PRTN3 WNK1 ACAA2 MVP SACM1L PITPNB ILK RPS3 EIF3D RPE CTNNA1 HSPBP1 MCCC2 LCP1 DCTN2 HIF1AN NIPSNAP1 PRDX5 MAP1S PDS5A API5 GIT2 SPG21 LYPLA2 PLD3 H1-2 MRPS27 ATP6AP1 CYCS FBXO7 PSMF1 RACK1 ANPEP TCIRG1 PRKCD AP2M1 FARSA HSD17B4 CDIPT RANBP1 PRPS2 SLC25A6 AGL PSMA5 FMNL1 TXN CHD4 RPL11 SBF1 RANGAP1 HDAC1 ERP29 RPSA NPL RER1 DSP GOLPH3 PRDX6 PSMD4 LANCL1 POLDIP3 HSPA9 GPN1 RAB8A UCHL5 PCK2 KIF13B GNB2 CKB ECH1 EIF3A CSNK2B FUBP1 RPL31 MRPS34 ARF5 VPS51 SEC24A ADSL DDX17 EXOC2 PSMD12 SUPT5H SSBP1 ANKFY1 SIRT2 VAT1 ACE COL6A2 CLIC2 RMDN3 DDX1 PPME1 SEC31A RPL9 ATP6V1H PPP1R7 RPS3A ATXN10 CKAP4 RPS20 GSTM3 CLIC1 APOE GALK1 FEN1 RAP1A GMIP UBA3 FGD2 IL16 RCC1 INF2 SUN2 MAN2B1 TMED5 LGMN PFKM ALDH6A1 CFL1 CTSD NUDT21 ANXA1 UBE2L3 VTN NDRG1 RPL13 ACP5 FLOT2 COL6A3 IPO9 HEBP1 SQOR SNRPA USP10 EIF4E LRRC59 PPIB GATD1 MECP2 PYM1 ABI1 DOCK8 HSD17B8 FKBP11 GBP2 BPNT1 CCDC6 UBR4 PTBP3 RAB2A USO1 HLA-A PLCG1 LSM1 RUFY1 CLC EVI2B NDUFS8 RTRAF GLIPR2 CHMP4B PPP6R1 CD2AP AP1S2 PPP1R11 ADPRH PYGL FBXO22 SOD3 PLEC MIF CMPK1 PDCD5 ARHGAP17 WDFY1 SELENOF SNRPE CCT3 HDGF CORO1C RPS19 SCFD1 CHP1 FUS FKBP1A NANS NEK7 MAT2B MTX1 SEC23A TRAM1 MARCKS AP2S1 KPNB1 PDIA6 SNX3 MAN2A1 HLA-DQB1 NPLOC4 PTPA SRSF2 GTF2F2 SYNE1 RAB5A SORD CAT CCT6A SYK GNAI3 GORASP2 ANP32B CPNE1 BCL10 MCM4 OLA1 LPCAT1 RAP1B DARS1 NECAP2 WDFY4 C11orf68 TMEM33 GBP5 LCP2 HDLBP APOL3 FABP5 ANKRD13A NIBAN2 OTUD6B CCNY DPYSL2 IPO7 RNF213 ATG7 RPL5 TRNT1 NAMPT PGD TKFC TPT1 CD247 NAXE GMPPB DERL1 COPS6 EEF1D RAB5B LIMS1 CUL2 TOP2B STT3A ACTR3 RPN2 FLOT1 BCAP31 HLA-B STRAP OGA ASL SERPINB9 PHB2 NDUFA5 WAS RAB7A RBM8A PABPC1 HSPA14 GPI ACOT9 ADPRS TIMM13 GAPVD1 NSF TARS1 CDC42 PARP14 CD38 TRA2B ISOC2 DEK ARPC5 FLNC DNPH1 IKBKG NCSTN PSMG1 NAA15 C9 JAK3 GRWD1 SFXN3 PRDX2 STAT3 GLRX3 SLC44A2 DECR1 TBC1D10C SERPINB6 EIF3B WASHC2C PRPF4 PDHB STX12 PPP1R8 GBP1 PGM2 RNH1 GLS ATP6V1E1 SSR4 PKN1 CSE1L TPD52L2 KRAS MYO1F AP1M1 TPD52 NEDD8 SNAPIN USP39 TUBB VCL EIPR1 SARNP GAPDH GNB1 PDCD6 ETHE1 PSMB9 UBQLN2 NARS1 HLA-DRB1 CLPTM1 HINT1 RALB AK2 ACTR2 TMOD3 UBA1 SH3GL1 NRBP1 RAB14 DAP3 PTRH2 EIF2S2 MTAP HSP90AA1 HYPK PAFAH1B1 IER3IP1 ARMC8 ATP1B3 UBE2Z AZGP1 COPS8 MCCC1 MRPS23 PMVK SRI SEC22B RPAP3 GFPT1 ALAD RPLP1 FLNA PRKCSH DNAJA1 PRKD2 PTMA FKBP3 CUL5 GYS1 TSTD1 MIEN1 TPR BLOC1S2 ASAH1 CISD1 ATG3 PHYKPL PICALM PGM1 DSTN F13A1 RALY CUL3 C3 SRSF5 BANF1 EHBP1L1 HNRNPF ECHDC1 LSM2 NNT STING1 ARFGAP2 EIF6 SMAP2 CLTB ATP6V1B2 CPNE3 DSG1 FYB1 UBA6 MCM6 CIAO2B EIF3I CKAP5 OGDH PFKL LGALS3 MAPRE1 RENBP JPT1 SEH1L SKIC8 TOM1 A2M CAPZA1 TUBA1C DNAJC7 PTGES2 HGH1 PPP2R5D UBAC1 VTI1B GNAI2 AHCYL1 G6PD UBE2N TMED7 LGALS3BP FASN GEMIN5 DDX60 PECAM1 PITHD1 EPB41L2 RTCA EEA1 SH3GLB2 ENOPH1 NAE1 CYTH1 RPL27A TLN1 HAT1 PPP1CA MAVS G3BP1 PRPF31 CNP APMAP WASHC5 KCTD12 PRKCB SLC4A1 TRAPPC3 ABRACL HNRNPAB CTBP1 PRPF6 LPCAT3 PPP1R12A PPIL3 CTNNBL1 SEC63 NDUFA2 GDI2 SART1 AGO2 TRIM21 VPS26A LARS1 PRPF19 NPEPPS SEC61G BLOC1S3 CTPS1 ARMC10 LRRC25 NUDC TXNDC5 NUDT16 PLOD1 RDH11 VPS16 PGLS LAMTOR1 CDKN2AIP MGAT1 AIMP1 STAT5A NUP93 ETFB SOD2 CHCHD3 SDF2L1 PPT1 PLAA ETF1 SBDS COX5B IMPDH1 TF DOCK10 PLEKHA2 ATP2B4 CLU ARHGAP1 SNRPD2 AP3S1 ENO1 NAPA CAVIN1 TFCP2 MT-CO2 TRAPPC1 VPS35L CTNND1 PRKAR2A CYB5A PDAP1 GSTK1 MRC1 AHSA1 OSBPL8 MAP4K1 DUT CSK EFTUD2 ACBD3 UQCRC1 SMARCA2 SYNCRIP NUCLEOLIN ANXA3 FH AIMP2 NUP62 DCTN4 RPN1 TPMT U2SURP SERPINB1 OGN EPN1 EDF1 CUL1 FN1 PSMB4 ACAA1 GAA KHSRP WASHC3 EML2 SF3A3 AMPD2 ARAP1 LRBA ATIC ETFA PSME1 HSPG2 HLA-DMA ABI3 TRIP12 PPP3CA PTPN23 EML4 KPNA2 CLTC GART SERPINA3 CRKL PPP2R2A ISOC1 PSMD6 HS1BP3 CST3 AP3D1 COPA MATR3 SETD3 CCDC22 C4B TBL1XR1 UBQLN1 SEPTIN7 PFDN6 PPP1R9B GIMAP5 GSDMD SRSF6 RPS23 HEXB RNPEP DOCK2 COLGALT1 CALML5 ALDH1A1 U2AF2 YWHAH MBP VDAC2 CDK5RAP3 DOCK11 TSFM BZW1 ENTPD1 H4C1 CLTA DNAJB11 PNN FAM120A HSP90B1 COPS7A SERPINB3 NAAA GLB1 ANXA4 PSMD11 HERC4 QNG1 NIPSNAP2 CYFIP1 SNW1 CCT7 ESD WDR81 TMX3 BZW2 CNPY3 CPSF6 DLST ITGB1 EWSR1 BUB3 PPP5C RPL23A CAST MTA2 SHMT2 NMT1 TWF2 NT5C ACAP1 SMARCE1 S100A8 ACTR1B SH3BP1 MMP9 ESYT1 BIN2 EIF4A3 SEC13 GGT5 RCN1 BKGD SPR GAR1 CNBP IGBP1 AKR1A1 ATP2A2 SMC3 GIMAP8 DYNC1LI1 XRCC5 GNS ARPC1B HTATSF1 PGP MYO1G HNRNPL STOM DERA ABCF2 STAT6 TAB1 AP2B1 ITGAL TGM2 RPS16 DDX23 PAICS IMPA1 APOB STOML2 PIK3R4 ALDH7A1 CNOT9 TIMM44 HEBP2 ATP5PF TOMM22 HADHA ATP6V0D1 PPA2 IARS2 CTSH COMMD3 RHOG GYG1 VPS26B NDUFB7 HPRT1 PGRMC1 HMOX1 PSMD8 CYRIA NSUN2 DDX3X RWDD1 EMILIN1 AP3B1 DCN RPS17 PURA ITIH1 FKBP4 HPX TMED4 RPS21 TUBB8 PLA2G4A CAB39 CPVL GMPPA FXR1 DCAF7 ATP1A1 RCSD1 PREP ATP6V1A UFM1 UGDH TBC1D2B LANCL2 TMX1 MICAL1 SRP72 DES RPL8 PRKRA AGK SWAP70 PRDX3 EIF3M DBI TRA2A EXOSC7 HLA-F SNRPD3 NUDT5 DPP9 TAOK3 DNM2 PRKACA FBLN2 ENO2 BCAS2 HLA-DRA NPM1 SAP18 PRP4K SFXN1 RP2 EXOC4 GPSM3 TCERG1 RPS6KA3 ALDH16A1 PARP1 LMNA USP11 EHD1 LMAN2 EPX COX7A2 CYBB ARHGAP30 PPIH RPL3 HLA-C VPS13C VPS33B ARHGAP45 RAB18 A1BG PRPSAP2 AP1G2 HARS1 LAMTOR4 ADSS2 CHID1 PREX1 DENND4A CYB5B CALR CISD2 GBE1 MCTS1 POLR2C NCBP1 NME3 BIN1 PTDSS1 PLPBP OTUB1 EPB41 MYO18A DDI2 SHPK ATP6V1C1 ADAR PKM NDUFS1 PFN1 IRF3 MZB1 BGN SUGT1 NDUFA9 NFKB2 SHTN1 SERBP1 SNU13 ACTN4 BCAT1 MYO5A STX7 TUFM PYGB COL18A1 HSPA2 HSD17B12 ARHGAP4 ERH STAT5B KCNAB2 LRRFIP1 ELOC ZC3H15 SNX17 SEPTIN6 HIBADH DYNC1I2 RAB1A HNRNPA0 PAPOLA PGK1 EIF4H PPID SLTM CBX3 ARFIP1 ARL8A TNFAIP8 LTA4H AGA SMU1 GET3 ILKAP ENG CCT8 PTGES3 TNS3 MTMR14 SIT1 TSLIG3B ZC3H18 VWA5A CSTA NAP1L4 DOK3 RPS15A DPYD NUP54 EIF2B1 ADAM10 LETM1 HEXA MTHFD1 CA1 FBN1 DNAJB1 ARL1 NSFL1C MRPS14 ATP6V1D IDH3A RAP1GDS1 PRPF40A LY75 GIMAP7 ELMO1 SERPING1 ATP5PD TRIM25 HUWE1 TMED10 ORM2 LYZ SRPRA RRM2 PSMC3 WASF2 KPNA3 PDE12 NAA50 VCP UQCRC2 TMEM109 EIF4A1 STAU1 DYNC1H1 DAB2 GLOD4 XPOT VPS35 RUSF1 VAV1 MYO1C CAPZA2 CAPZB ASCC3 SON PCBP1 NUBP2 AGT DNAJC9 PITRM1 MSN TAX1BP3 IMPDH2 ENPP4 NDUFB8 LGALS1 DLD NMI SNRNP70 ALOX5 NIPSNAP3A RAB10 CTSG ITPR1 TPM3 TMT1A CNDP2 RPS13 XPO1 DBNL AHCY RUVBL2 LAMTOR2 NDUFA11 PARP4 BID ALDH5A1 PTK2B SRP54 PHGDH LARP1 ARHGEF2 GMFB HK1 PSMB8 LRRFIP2 TGFBI SLC3A2 MMS19 EPHX1 ANXA6 PIN1 PPA1 DHX15 HMGB2 DCUN1D1 TIPE2 MYOF GUK1 MRPL39 FAF2 DUSP23 YWHAE RCN2 PLSCR1 CD3D PPP6R3 TRAPPC4 RAC2 TWF1 PLIN3 CD5 SAFB PDCD10 SF3B1 POLR2E NASP ALDH18A1 MNDA NCF4 MYO1E EIF5 PSMC1 OAS2 PNP AGFG1 HLA-DQA1 PTPRJ UNC13D COTL1 PARP9 SNRNP200 VAPA OAS3 RUVBL1 ABCF3 SKIC2 PEF1 RPS12 RSU1 GRIPAP1 OGT ZNF207 RHOT2 VAPB MYCBP CSTB RO60 DRAP1 RRBP1 HNRNPU SEPTIN11 PSMA2 PDCD6IP CBL HYOU1 UBA7 BCAT2 HBD MAPK1 ABCF1 RNPS1 KIF5B CYRIB ACADM DPYSL3 EEF1E1 NFKB1 PTPRE RFC4 ATP5F1C GNA13 TFAM ARRB2 HSPA8 PTPN7 CALU RAB21 TUBB6 GOLT1B TAGLN2 CNOT1 NUDT3 RNASEH2C TAP1 RNASET2 VDAC3 COXFA4 CPSF1 NAGK RPL38 RRAS CLIP1 ITIH4 EPRS1 TRAP1 ALDOA SCPEP1 AFG3L2 RFTN1 YWHAB SMARCA5 ATL3 GLRX HNRNPA3 CD3E WDR82 SSB PSPC1 GRHPR TCEA1 CROCC LSM8 CASP3 TMPO IRF5 SSRP1 LASP1 ANXA5 LMNB2 MRE11 USP24 P4HB C1QBP PLBD2 OSBP RPS4X SRM DEF6 FNBP1 CAPN1 IQGAP1 HACD3 CD44 COL14A1 LAMP1 ARPP19 RAB22A PPP1CB PTPN6 PTGDS EEF2 STK10 LUC7L3 RBM12 RASSF2 PTPRCAP TPI1 PSMA7 CCS CTTN DGKA SRPRB POR DYNC1LI2 YWHAQ EXOSC4 XRCC6 BLMH EIF2A MAT2A TNPO1 IPO4 TAGLN SPAG9 SNX2 SF3B3 CDC37 PCBP2 CNPY4 PABPN1 VWF VIM GCN1 SF3B2 PHB1 COMMD4 TOR1A OGFR TMBIM1 CCT2 MAOB AAK1 GPX1 RPL23 CASP8 MS4A1 CAPRIN1 NIF3L1 QDPR IDO1 PLEKHO2 RAP2B DDB1 ATP5PO APEX1 PLS3 PPM1G ARHGEF7 TRADD UBA2 RPL32 UBLCP1 RPS18 HADHB H6PD STIM1 PSMA3 HLA-DPA1 FIP1L1 METAP2 PSAP FARSB NXF1 G3BP2 SRGN SEC11A POLR1C TIGAR IFT25 SF3B6 USP47 CPT1A EXOSC2 SNX12 PSMB10 PSMB2 ATP5PB CYFIP2 C1QB GPX4 TMX4 NSDHL PSMD13 PDLIM1 AHNAK NCEH1 RAN AGTRAP CLIC4 GET4 NUBP1 RPL7A CNRIP1 RPL17 NCLN BLVRB FUBP3 IGF2R UCHL3 RPL22 SDCBP SUPT16H SAMHD1 EHD4 C4BPA SLC25A5 DNASE2 ACOT7 NUP35 GPS1 PTBP1 GSTO1 PPM1F ISG20 ACLY SERPINA1 INPP5D SFPQ NIBAN1 PSMD7 UBE2M SRC NAPG HSPA4 TMEM43 NPC2 ATP6V1F KPNA4 CYB5R3 HNRNPH3 USP9X IMMT RPS2 PACS1 RAB27A ACTBL2 ISG15 GALM TOLLIP DTX3L CSNK2A2 PARVG APOBEC3G ATP5F1A HOOK3 TAP2 IDH1 TRIM22 FUCA1 CLPP PRRC1 ADA TMSB4X PIP4K2A THRAP3 GSTP1 COX6B1 GIMAP4 RBM14 MYL9 HNRNPUL2 RPS14 FAM3C EPB41L3 LSM14A SF3A1 USP15 SART3 GTF2I PFKP RPLP2 SNX8 WDR1 ACAD9 PDLIM2 MCM5 DNAJC3 RPL15 PEPD UBAP2L ARHGEF6 RAB5C MRPL12 SH2D1A QKI S100A9 ARF6 SMARCD2 EIF2B4 RAD23B METAP1 WARS1 MACROH2A1 VAC14 NUP210 RBM39 HSPD1 EFHD2 CAPG SMARCC2 TMEM165 COPE APPL1 ABHD10 WDR44 SLC12A9 HSPA5 AARS1 PRKAA1 DPP3 EIF2B2 EIF3J DPP7 IDH2 VPS39 HDHD2 USP7 PBDC1 DNAJA2 PPM1A ATP6V0A1 NDUFV1 RHOA PRELP EIF2B5 VDAC1 PNPO GBP4 GLG1 EIF3H PSMB1 PUDP GMPS LZIC HSPH1 CANX SF1 ACIN1 PRDX1 RARS1 ARHGAP25 FKBP5 ACADS ASAP1 MDH1 KGD4 LCK TES SSR1 CARM1 TBC1D15 EHD2 DYSF GRK2 ALYREF JUP RECQL NCK1 PSMD9 APOD MPP1 CD74 DCPH1 LSS GSR NDUFS2 USP8 ANXA11 ARFGAP1 RTCB EIF2AK2 KYAT3 PRKACB SYNGR2 AMPD3 BACC1 LACTB DAD1 STMN1 TP53RK RPIA PLOD3 CDV3 EXOSC6 ADD1 RAB3GAP2 GBF1 CYBC1 SYNE2 ME2 PCNA S100A7 ALOX5AP RPL4 PRMT5 YARS1 MRPL11 VWA1 SCAMP2 RPL10A NDUFA10 UBE2K PCBD1 THY1 HSPE1 PMM2 MAPK3 ARPC3 HTT SMARCA4 EPS15 STK17B IDH3G PPAT NDUFB10 EDC4 LMNB1 SND1 EIF3E ATP2A3 CIRBP PDIA4 SIGLEC7 SMC1A S100A11 PSMA1 PLCG2 ATP13A1 BCL2L13 RPS8 CAD HSD17B11 PSMD1 PA2G4 STK26 ROCK1 DENR VASP ARRB1 PPM1B SNRPD1 HCK RAB32 SAE1 SRP14 FTL STRN SLC25A1 APRT TTLL12 RNASE3 TXNDC17 MPST DHRS7 CDK6 STT3B NAA25 FAM114A2 GMFG LAMTOR5 YWHAG TUBB4A HSD11B1 COMMD2 BTK ZPR1 MX1 C1QC MTREX HMOX2 UFL1 LHPP CBR1 TCP1 PRAF2 PDXDC1 PLRG1 BRCC3 HNMT PFDN4 XPNPEP1 DDAH2 GHDC PELP1 SCRN2 RBBP4 BAG2 SEC24C CNN2 UGGT1 HSD17B10 UFD1 COPG2 PPP4C AOC3
Column: EJH-114-173-s001.xlsx-Table_S3-Unnamed_2

Genes (216): ANKFY1 TCIRG1 WARS1 BCL10 SOD2 NT5C PPIH KIF13B PGM1 TAP2 HGH1 INPP5D GAR1 CD5 SH3GLB2 F13A1 CHID1 TWF1 NDUFA11 GCA SBF1 CYFIP1 ALAD S100A8 CD81 HEXB HLA-DPA1 TBXAS1 AKR1B1 SCARB2 S100A9 PDLIM1 ARHGAP17 SERPING1 SERPINB1 RAP2B RPL31 FKBP5 LY75 CPVL PPIL3 EEA1 PDCD4 AIF1 RASAL3 ARRB2 NDUFB4 IL4I1 EIF2B4 ACTL6A CTSC DEF6 RALB PGD PTPRCAP PITHD1 VPS35L EPB41 GNG2 CALR MGST3 XPNPEP1 NFATC2 RPS14 NPL IL16 STK17B RCN1 TMBIM1 ACP2 PLOD3 IDH1 PLEK NCF2 PPP6R2 ICAM1 RDX ACE CRYZ NAMPT POR PLCG2 DARS2 AGL TAP1 HSD11B1 VDAC3 PRPSAP2 ORM1 PRKCB CROCC NECAP2 ISG20 GBP1 CP ACSL4 PIK3R1 PRPS2 HMOX1 PDIA3 FNBP1 SPTBN1 PPP3CA ICAM3 DDX6 NUCKS1 NUCB1 LRCH4 HLA-DRB1 SERPINA1 UBA6 ACAP1 CORO1A PYGL RIGI ALDH5A1 ATP6V1G1 CNPY3 SART3 TPMT STOM ERLIN2 CNN2 ATP2A3 PRKD2 CD163 MNDA UCHL5 POLR1C ATP6AP1 STING1 QKI LANCL1 EXOSC3 ETHE1 TBC1D10C PDXK BTK DOCK8 YWHAG PALM2AKAP2 HCK GCN1 COMT TGM2 EML4 SRC DUSP3 ACSL1 SERPINA3 HM13 AGTRAP ATG3 EIF2B2 ENPP4 CHERP ACP1 TIMM13 INPP1 MPP1 ALDH1A1 MPDU1 PPA1 COLGALT1 SEPTIN1 PNN SPTAN1 BIN1 TUBA4A ATP6V0D1 MS4A1 UBE2Z EIF4E PDIA6 GFUS EPHX1 GIT2 ASCC3 CIRBP RAB8A PLEKHA2 GTF2I SERPINB8 ATP6V1H PICALM NANS TES AGAP2 AP2A2 SORD GNAQ NCF4 DYSF C1QB TMED4 ITGAX MRC1 FLNB ACO1 EIF4A2 GNS SEC13 RPIA NSFL1C LRP1 HK3 BLVRB ADD1 LAP3 WDFY4 TNS3 SEH1L USP11 AIP SPAG9 PTPRE
Column: EJH-114-173-s010.xlsx-Table_S4-Unnamed_2

Paper: PMC11613579 (part 1 of 2)
